Paper: PMC8986156
Gene lists read by software from the paper's tables and supplementary files (Rummagene). Names were converted to human gene symbols, whatever the organism studied; row order is not kept.

Column: DataSheet_1.docx-1-Gradient_Boost
Caption: comparative account of the predictive potential of 10 different commonly used ML workflows ( **Supplementary Table 1**)  Click here for additional data file
Genes (77): MTHFD1, MYO6, MAB21L3, EHF, DLK1, HADH, GCG, RPS15, YPEL3, NPTX2, RPL3, C4BPB, MAST1, CST3, GNAS, ITGB1, TENM2, HYPK, ARID4B, PTBP2, EDA, GAD2, GSTA1, BRWD3, BBS12, CENPC, ATP5F1E, CRP, SACS, CREG1, THSD7A, GPX4, PRRC2C, RPS18, PRSS8, SST, TRIM47, PRPF19, ATP6V0B, KCNJ2, ATP6V0C, RPS4Y1, ZFP36L1, MDFI, DDX3Y, BRI3, TLE5, IVNS1ABP, CD151, ATAD2, UEVLD, RPL8, PCSK1N, LDHA, IAPP, CPEB3, ATP5MK, RPS29, RPS28, MX1, UCHL1, ADGRB2, CD24, PSAP, PCDHA8, L1TD1, GGPS1, MYOF, ADCYAP1, SERINC1, AKR7A2, MAFA, GOLIM4, RBP4, HSPA6, AKIP1, MIF

Column: DataSheet_1.docx-1-Random_Forest
Caption: comparative account of the predictive potential of 10 different commonly used ML workflows ( **Supplementary Table 1**)  Click here for additional data file
Genes (88): LDHA, FXYD2, TTR, IGF2, HADH, PFKFB2, MIF, TIMP2, RPL36A-HNRNPH2, ADCYAP1, SCG5, FBLIM1, CD59, RPSA2, CCAR1, ERO1B, TMSB4X, PPP1R1A, GNAS, WSCD2, ATP5F1E, FTL, C1QL1, RPL3, ABHD2, CPE, PRRC2C, IAPP, GPX4, HNRNPU, RPS15, MYO10, SOD2, ITGB1, MAFA, EEF1A2, TM4SF1, ZC3HAV1, HNRNPDL, RNASEK, RPS28, SRSF11, CD151, DLK1, SARAF, RBP4, TMSB10, RPS18, SYT7, SRRM2, PTP4A2, UGGT1, H3-3A, PPIA, GCG, PCSK1N, EEF2, CIROZ, CD99, U2AF1, B2M, PCSK1, MYO6, ANXA4, RPS14, MAB21L3, ABCC8, ANKRD12, SYT13, TOMM6, SCGN, STX16, SST, YWHAB, UCHL1, LPP, GAD2, RPL24, LRRFIP1, RPS17, YWHAZ, REG3A, NPTX2, NLRP1, PEMT, PTPRN, RPL8, RHOC

Column: DataSheet_1.docx-1-ADA_Boost
Caption: comparative account of the predictive potential of 10 different commonly used ML workflows ( **Supplementary Table 1**)  Click here for additional data file
Genes (75): S100A14, FAM163A, AKAP1, DROSHA, SST, FXYD3, EFNB3, EHBP1, RPS29, DENND6A, UGT2B17, GGPS1, ATP5F1E, SMC3, CSDE1, MYL6, CACNA2D3, H1-10, C4BPB, STRN, WBP1, LYPD3, CAPN13, ARPC3, SPNS1, MTHFD1, FAM114A1, SCARF1, NPM3, IAPP, LHPP, BSG, RPL27A, MTCH2, PLSCR4, RBP4, ADSS1, DDX6, ZNF578, H1-4, DLK1, SLC16A3, PRRC2C, SUPT20H, STMN3, MAFA, KCTD1, KCTD21, TRAPPC12, ANO6, SIX3, LDHA, DOCK10, SEZ6, RHOBTB1, KCNA5, NEURL3, ADCYAP1, RPS15, HADH, BRPF3, PRPF19, CST3, PITPNA, ZNF787, CCDC38, DCTN4, ATAD2, WSCD2, IFITM1, RDH13, WBP11, SACK1H, MAST1, GPX4

Column: DataSheet_1.docx-1-Decision_tree
Caption: comparative account of the predictive potential of 10 different commonly used ML workflows ( **Supplementary Table 1**)  Click here for additional data file
Genes (90): ADCYAP1, LRRC10, RPL36A, EIF1B, ZPBP, SMIM29, PCSK1N, GDF15, ARHGAP35, RPS20, FTH1, MALL, NFASC, IGSF3, PPP1CB, MYORG, C1orf56, AGMO, DOT1L, KLF7, A1BG, ING2, BMS1, BNIP2, RPS4Y1, CCNG2, TAF7, PCDHB2, TGFBI, CCDC28A, PNMA3, SURF1, TMA7, SDF2L1, HADH, RPL26, CYP2R1, RCAN3, MARK2, ZNF682, EDARADD, PIGK, RPS15, EIF3L, TMEM254, FBXL18, RPL17, NOP53, GNG5, SLC60A2, SERTM1, FOXA3, RPL35, NPTX2, SLC35B3, RNFT2, CHGA, IRF2BP2, CRP, C2CD2L, DDAH1, RSBN1, RASGRF1, GADD45B, FXYD6, MZT2B, TRIM33, NMB, IAPP, MRPL57, SRP9, CXCL3, GSTA1, SST, MAFA, SRPRA, CNPY3, HERPUD1, YOD1, SLC35B4, TXNIP, SERPINB6, MAB21L3, IGIP, EEF1A2, ABHD5, LGALS9, ALDOA, PHC2, BBX

Column: DataSheet_1.docx-3-Gene_transcript
Caption: comparative account of the predictive potential of 10 different commonly used ML workflows ( **Supplementary Table 1**)  Click here for additional data file
Genes (6): ADCYAP1, IAPP, SST, LDHA, INS, MAFA
